Paper: PMC8277199
Gene lists read by software from the paper's tables and supplementary files (Rummagene). Names were converted to human gene symbols, whatever the organism studied; row order is not kept.

Column: dgab304.nxml--RTK_gene
Caption: RET fusion prevalence was seen across the Bethesda categories and peaked in Bethesda V (**Table 3**)  Number and prevalence of selected RTK gene fusions among 50 644 thyroid FNA samples by Bethesda categoryALKBRAFNTRK1NTRK3RETAny
Genes (5): NTRK3, RET, BRAF, NTRK1, ALK
